Paper: PMC5537324
Gene lists read by software from the paper's tables and supplementary files (Rummagene). Names were converted to human gene symbols, whatever the organism studied; row order is not kept.

Column: 251_2017_1000_MOESM1_ESM.xlsx-Sheet1-REPORTED_GENE_S
Caption: manner. In total, five genome-wide association studies (GWAS) of HIV acquisition (Johnson et al. 20**1**)  Summary of findings of GWAS studies of HIV outcomes or HIV-related outcomes extracted from the GWAS catalog (https://www.ebi.ac.uk/gwas/). (XLSX 74 kb)
Genes (116): RPH3AL, TNXB, SDK2, CYRIA, GALNT14, KIDINS220, FSHR, NEIL2, LITAF, PC, TGFA, TANK, LTF, GFPT2, PSD3, DEPTOR, PPP3CC, BUD13, KCNQ5, IL37, PLCL1, GRM8, PITPNM2, MCM8, MAP2K6, EVI5L, IL32, HLA-A, KDM4C, DYRK1A, TAFA2, WDHD1, CCHCR1, IL2RA, NEDD9, CCRL2, HDAC9, DPYD, ADAMTSL1, GPC5, ZBTB20, CDSN, CHRM3, MAP1LC3BP1, MAST4, PARD3B, ABCB9, HPSE2, UNCX, AHRR, VRK1, SLC8A1, GPC6, HCRTR2, MARK1, VEGFC, DGKI, UBE4A, SORBS3, RYR3, CPNE4, NALCN, BSCL2, LRIG1, PHACTR1, PTPRB, MICA, DNAJC5B, POLR3G, FRMPD1, CHST9, NFE2L3, ZDHHC19, BICRA, NEFL, TGFBRAP1, ZNF648, HLA-C, CMTM8, DSCAM, ZFP90, SLC26A7, ARRDC4, GLIS3, KIF20B, HLA-B, CCND3, ACKR1, ADAM18, FGGY, TRIM10, NBPF14, HIF3A, STXBP5L, ADCK1, PDGFD, CXCL12, NFYC, SOX5, FAM174B, RNF168, CALD1, RSL24D1, PRKG2, PROX1, IL6R, EPHA5, AOAH, KATNAL1, RXRG, MACROH2A1, MAD2L1, LRRC58, OXTR, EEPD1, CYP7B1
